Source: Rummagene, which extracts columns of genes from supplementary tables. Genes are given as human symbols even where the study used another organism, and not in the table's order.

Genes (13): ASGR2 CCNA1 FGF10 FGF19 GAPDH HJURP NTF3 OIP5 RRM2 SLC22A1 SLC28A3 WNT1 WNT10B
Column: fnins-17-1097293.pdf-0-Gene; fnins-17-1097293.nxml--Gene
Caption: blood lymphocytes of PD patients (Figure 8C). All the above results were summarized in **Table 2**  Expression levels of 12 key necroptosis related genes in multiple modelsASGR2CCNA1FGF10FGF19HJURPNTF3OIP5RRM2SLC22A1SLC28A3WNT1WNT10B

Genes (12): ASGR2 CCNA1 FGF10 FGF19 HJURP NTF3 OIP5 RRM2 SLC22A1 SLC28A3 WNT1 WNT10B
Column: fnins-17-1097293.pdf-8-Genes; fnins-17-1097293.nxml--Genes

Paper: PMC10239842
